Paper: PMC3417159
Source: Rummagene, which extracts columns of genes from supplementary tables. Genes are given as human symbols even where the study used another organism, and not in the table's order.

Column: supp_ics044_icb-2012-0050-File011.doc-2-Unnamed_0
Caption: Supplementary Data
Genes (6): A4GALT GRP MB MTR TFF2 TG
